Gene lists read by software from the paper's tables and supplementary files (Rummagene). Names were converted to human gene symbols, whatever the organism studied; row order is not kept.

Genes (5): RBM15B, METTL3, YTHDC1, IGF2BP1, HNRNPA2B1
Column: fonc-11-691372.nxml--mRNA
Caption: We screened out 163 positive m6A-related lncRNAs, the top 10 lncRNAs are shown in **Table 3**  m6A related lncRNAs (Top 10)IGF2BP1HNRNPA2B1RBM15BMETTL3YTHDC1

Paper: PMC8435865
